Paper: PMC8203627
Gene lists read by software from the paper's tables and supplementary files (Rummagene). Names were converted to human gene symbols, whatever the organism studied; row order is not kept.

Column: 42003_2021_2268_MOESM3_ESM.xlsx-Sheet1-Supplementary_Data_1_Significant_gene_lists_correlated_with_connectome_manifolds_associated_with_BMI
Caption: for details, we correlated the spatial map of BMI-related functional manifold changes (see Fig. **1**)  Supplementary Data 1
Genes (111): NEGR1, SLC39A10, ANKRD24, IPCEF1, WFDC2, PEG10, NIPAL2, SYTL2, KLHL13, POU6F2, TDRD1, CIT, KCTD8, EHD2, ZBTB16, SLIT3, RHEBL1, UNC5D, VIPR2, RARB, CBLN4, ADRA2A, BMPER, SLITRK4, SGTB, LANCL3, EPHA3, PAH, ME2, FOXP2, SDR16C5, CDKL1, NUAK1, CHST11, HRH2, RGS6, HIVEP2, GPD2, CHRNA2, PPL, RIMS3, PHLDA2, SRPK1, ELAVL4, FLRT3, PRPS2, GNG4, RORB, RPP25, KCNJ3, RASD2, CRYBB1, SHROOM3, STAT4, TNNC2, LINGO2, RND1, SMPX, KCNS2, CUX2, NOS2, STX19, SNAP25, MAFB, GABRA1, FES, MGAT5B, FAM162B, NGB, HECW1, ELL2, COL5A1, FBLN7, KLF9, SHD, KCTD12, EPHB6, MKX, TNNT2, GALR1, CPNE9, PTPN3, HTR1F, ITPR1, KCNH7, STAMBPL1, DKK1, TRIM54, TSHZ3, KCNH5, SCN7A, EXTL2, VWC2L, PRSS16, CTNNAL1, TEAD1, FBN1, TYRP1, TNFSF13B, CCNO, DMKN, EFNA5, KCNS1, EPHX4, TMEM38A, GABRG2, TPK1, VSTM2A, LZTFL1, FAM20A, OPN3
